Gene lists read by software from the paper's tables and supplementary files (Rummagene). Names were converted to human gene symbols, whatever the organism studied; row order is not kept.

Genes (5): SPP1, TRAP, MATK, COMP, IBSP
Column: pone.0063080.s007.docx-0-Sequence_name
Caption: Jemtland, Oslo University Hospital, Norway or IMAGE clones using the oligonucleotide primers listed in **table S3**  Oligonucleotide primer sequence for DIG-labeled cRNA probes. (DOCX)  Click here for additional data file

Paper: PMC3670915
